Source: Rummagene, which extracts columns of genes from supplementary tables. Genes are given as human symbols even where the study used another organism, and not in the table's order.

Genes (6): CCND1, CCND3, MAF, MAFB, MYC, NSD2
Column: v1.xml-TABLE_I-Unnamed_11

Paper: PMC3678755
